Paper: PMC9585216
Gene lists read by software from the paper's tables and supplementary files (Rummagene). Names were converted to human gene symbols, whatever the organism studied; row order is not kept.

Column: Table2.XLSX-Diagnostic_biomarker-LASSO_regression
Caption: Click here for additional data file
Genes (7): DDB2 GASK1A PDK4 PLPP2 PROM1 TRIM22 VCAN

Column: Table2.XLSX-Diagnostic_biomarker-SVM-RFE_algorithm
Caption: Click here for additional data file
Genes (40): ANKRD29 APOL3 AQP1 C12orf75 CCL20 CCL5 CCND1 CD24 CD8A CHST4 CLDN10 COL1A1 COL1A2 COL3A1 COXFA4L3 CXCL13 CXCL6 DCDC2 DDB2 DTL EFHD1 ELOVL7 EPCAM FAM169A FAM3B FAT1 FMO1 GASK1A GPC3 GPR171 IGLL5 MMP7 NCOR2 NTS PLPP2 SOX9 TRIM22 TYMS VCAN ZMAT3

Column: Table2.XLSX-Diagnostic_biomarker-WGCNA
Caption: Click here for additional data file
Genes (464): AACS ABCG2 ACADSB ACE2 ACSL4 ACSM3 ADA2 ADAMDEC1 ADGRE1 ADRA2A AEBP1 AGBL2 AIM2 AKR1B10 ALKAL2 ALOX5AP ANKRD22 ANKRD29 ANKRD35 ANLN ANXA10 ANXA13 ANXA2 ANXA3 ANXA5 APCDD1 APOBEC3B APOF APOL3 AQP1 ARHGAP9 ARHGEF3 ASPA B3GAT1 BACE2 BAMBI BBOX1 BCL2A1 BEX2 BEX4 BICC1 BIRC3 BTN3A2 BTN3A3 BUB1B C12orf75 C16orf54 C1QB C7 C9orf152 CALHM6 CAP2 CAPG CASP1 CCDC146 CCDC80 CCL18 CCL19 CCL2 CCL20 CCL21 CCL4 CCL5 CCL8 CCN1 CCN2 CCNA2 CCNB1 CCND1 CCR5 CCRL2 CD2 CD24 CD27 CD300LF CD38 CD3D CD3G CD52 CD69 CD72 CD8A CDC20 CDC6 CDC7 CDK1 CDKN1A CDKN3 CENPK CENPM CENPU CENPW CFD CFHR5 CGN CH25H CHST4 CHST9 CKS2 CLDN10 CLDN14 CLDN7 CLIC6 CMPK2 CNDP1 CNGA1 COL1A1 COL1A2 COL3A1 COL4A1 COL4A2 COL5A1 COL5A2 COL6A3 CORO1A COXFA4L3 CPVL CRIM1 CRIP1 CRTAM CSF2RB CST7 CTHRC1 CTSC CTSS CXCL1 CXCL10 CXCL11 CXCL13 CXCL6 CXCL8 CXCL9 CXCR4 CYP2A13 CYP2A6 CYP2A7 CYP3A43 CYTIP DCDC2 DCK DDX60 DEPDC1B DHRS9 DIRAS3 DKK3 DLGAP5 DNAJC12 DNMT3L DPT DTL E2F8 EFEMP1 EGR2 ELOVL7 ENHO ENPP2 ENPP5 EOMES EPB41L3 EPCAM EPDR1 EPHB1 EPSTI1 ERICH5 ESRP1 ETNK2 ETV7 EVI2A EVI2B EZH2 F2RL1 FABP5 FAIM FAM169A FAM3B FAT1 FBLN5 FCAMR FCER1G FCN1 FGF13 FGL2 FHL2 FITM1 FNDC1 FNIP2 FOXQ1 FPR3 FRMD6 FXYD2 FZD6 FZD7 GAS2L3 GBP1 GBP2 GBP5 GEM GINS1 GJA1 GNMT GPC3 GPNMB GPR160 GPR171 GPR18 GPR34 GPR65 GPX8 GRAMD1C GZMA GZMB GZMH GZMK HAO2 HAPLN4 HKDC1 HLA-B HLA-DMA HLA-DMB HLA-DPA1 HLA-DRA HLA-F HMCN1 HMMR HPR HPSE HSD17B14 HSPA2 ID4 IDO1 IER3 IER5 IFI16 IFIT3 IFITM1 IFNG IGFALS IGLL5 IGSF6 IL18 IL1RAP IL32 IL7R INAVA INMT INTS6L IRF1 ISG15 ISG20 ITGA4 ITGAM ITGAV ITGBL1 ITK ITM2A JAML JCHAIN KBTBD11 KCNJ16 KCNJ2 KCNN2 KCTD12 KDELR3 KIF11 KIF20A KIF4A KLRB1 KPNA2 KRT18 KRT23 KRT8 LAIR2 LAMB1 LAMP3 LAPTM5 LBH LCK LGALS2 LGALS3 LGALS3BP LGSN LIPC LOXL1 LPA LUM LXN LY75 LY86 LY96 LYVE1 LYZ MAD2L1 MAFF MCM2 MCM5 MCUB MELK MFAP4 MGP MICAL1 MICB MLLT11 MME MMP7 MND1 MNDA MNS1 MORC4 MS4A1 MS4A7 MTCL1 MYC MZB1 NCAPG NCEH1 NCF1 NCF2 NCOR2 NDC80 NEXN NIBAN1 NKG7 NLRC3 NLRC5 NME5 NTS NUF2 NUSAP1 OAS2 OIP5 OSBPL3 OXCT1 P2RY13 P2RY14 P2RY8 PACSIN3 PAG1 PBK PCOLCE2 PDGFD PDZK1IP1 PHLDA1 PLA2G4A PLA2G7 PLAAT4 PLAGL1 PLBD1 PLCXD3 PLP2 PLPP2 PLPP4 PMEPA1 PPP1R1A PRC1 PRKX PROCR PROM1 PRTFDC1 PSMB9 PTGDS PTPRC PTTG1 PVRIG PWWP3B QPCT RAB25 RACGAP1 RAD51AP1 RARRES1 RASGRP1 RASSF3 RCAN2 RGS18 RHOBTB1 RNASE6 ROBO1 RPL22L1 RRM2 RTN1 RTP4 S100A11 S100A4 SACS SAMD9 SAMD9L SASH3 SCG5 SELENOM SELL SLAMF7 SLAMF8 SLC12A2 SLC13A5 SLC16A10 SLC19A2 SLC22A15 SLC38A6 SLC44A3 SLC51B SLFN11 SLFN12 SMOC2 SOX9 SPA17 SPC25 SPIN4 SPINT2 SPP1 SRD5A2 SRPX STAT1 STK39 STMN2 TAGLN TAP1 TCEAL9 TCF19 TFEC THBS2 THEMIS THOP1 TIGAR TIMP1 TLR1 TLR8 TM6SF1 TMC4 TMEM125 TMEM200A TMEM243 TMEM255A TMSB10 TNFAIP8 TNFRSF17 TNFRSF21 TNFSF13B TOP2A TP53I3 TPX2 TRAT1 TRIM22 TTC36 TTK TUBA1A TYMS TYROBP UBASH3A UBE2C UBE2Q2 UBE2T UCP2 UHRF1 UTS2 VCAN VTCN1 WARS1 ZC3H12D ZFPM2 ZGPAT ZMAT3 ZNF267 ZNF367 ZNF468 ZWINT

Column: Table1.XLSX-Sheet1-id
Caption: Click here for additional data file
Genes (165): ADA2 ADAMDEC1 AEBP1 AKR1B10 ALKAL2 ANKRD29 ANXA13 ANXA3 APCDD1 APOL3 AQP1 BEX2 BICC1 C12orf75 C16orf54 C7 CCDC146 CCL18 CCL19 CCL2 CCL20 CCL21 CCL4 CCL5 CCN1 CCND1 CD2 CD24 CD27 CD3D CD52 CD69 CD72 CD8A CDKN3 CENPK CH25H CHST4 CHST9 CLDN10 CNDP1 COL1A1 COL1A2 COL3A1 COL4A1 COL4A2 COXFA4L3 CRTAM CSF2RB CXCL10 CXCL11 CXCL13 CXCL6 CXCL9 CXCR4 CYP2C19 CYTIP DCDC2 DDB2 DNMT3L DPT DTL E2F8 EFEMP1 EFHD1 ELOVL7 ENPP2 EPCAM EVI2A FABP5 FAM169A FAM3B FAT1 FBLN5 FCAMR FMO1 FNDC1 FOXQ1 GASK1A GBP5 GEM GINS1 GJA1 GNMT GPC3 GPNMB GPR171 GPR88 GPX2 GZMA GZMK HLA-DMA HLA-DRA HSD17B14 HSPA2 IGLL5 IL18 IL32 INAVA ISG20 ITK ITM2A JCHAIN KBTBD11 KCNN2 KCTD12 KIF20A KRT23 LGALS4 LOXL1 LPA LUM LXN LY75 LYZ MELK MFAP4 MMP7 MROH2A MT1M MYC NCEH1 NCOR2 NDC80 NPW NTS PBK PCK1 PCOLCE2 PDK4 PDZK1IP1 PLA2G2A PLCXD3 PLPP2 PPP1R1A PRC1 PROM1 PTGDS RAB25 RARRES1 RASGRP1 RCAN2 RNASE6 RRM2 SELENOM SLC12A2 SLC44A3 SLC51B SOX9 SPINT2 SPP1 SRD5A2 STAT1 TCEAL9 THBS2 TIGAR TMEM154 TNFRSF17 TRIM22 TYMS UHRF1 UPP2 VCAN ZMAT3 ZWINT
